Paper: PMC6451218
Source: Rummagene, which extracts columns of genes from supplementary tables. Genes are given as human symbols even where the study used another organism, and not in the table's order.

Column: 12885_2019_Article_5548.nxml--Gene
Caption: group including 12 PHC and 12 DCC to access cell type specific staining. Table **3**  Immunohistochemical staining results of 15 candidate proteinsPHCPutatively PHC specific by MSANXA10KRT17FLNAS100A9TMEM109Putatively DCC specific by MSATP1B1MAOAPTMSFGASLC12A2CATPABPC1CPS1CCT6AEIF4A1
Genes (16): ANXA10, ATP1B1, CAT, CCT6A, CPS1, EIF4A1, FGA, FLNA, KRT17, MAOA, PABPC1, PTMS, S100A9, SLC12A2, SLC25A3, TMEM109
